Paper: PMC10073569 (part 1 of 3)
Source: Rummagene, which extracts columns of genes from supplementary tables. Genes are given as human symbols even where the study used another organism, and not in the table's order.

Column: Table_2.XLSX-Table_S6-Unnamed_2
Caption: MAD value of top300, and functional enrichment analysis was performed: RL (3,700 rumen-specific genes, **Supplementary Table S5**)  Click here for additional data file
Genes (1054): A1BG A1CF A4GALT AADAC ABAT ABCA3 ABCA6 ABCB11 ABCB4 ABCC2 ABCC6 ABCD1 ABCG2 ABCG5 ABCG8 ABHD1 ABHD12B ABHD14A ABLIM2 ACBD4 ACBD6 ACE2 ACKR5 ACMSD ACOT12 ACOT2 ACSM1 ACSM2B ACSM3 ACSM5 ACSS3 ACYP2 ADAMTS5 ADAMTSL2 ADAP2 ADGRL4 ADH1C ADH4 ADHFE1 ADPRH ADRA1A ADRB2 ADTRP AFM AFMID AGMAT AGMO AGT AGTR1 AGXT AGXT2 AIF1L AIP AKAP7 AKR1B10 AKR1C3 AKR1C4 AKR1D1 ALB ALDH1L1 ALDH8A1 ALDOB ALG11 ALG9 AMBP AMDHD1 ANGPTL2 ANGPTL3 ANGPTL6 ANGPTL8 ANKS4B ANO1 ANXA3 ANXA9 AOAH AOC1 AP1S3 AP4S1 APAF1 APCS APELA APLNR APOA1 APOA2 APOA4 APOA5 APOB APOBEC2 APOC2 APOC3 APOC4 APOE APOF APOH AQP11 AQP8 AQP9 ARHGAP24 ARHGEF19 ARHGEF26 ARHGEF38 ARL4D ARMC6 ASCL1 ASF1A ASGR1 ASGR2 ASPG ASPH ATG2A ATG4C ATOH8 ATP11A ATP2A3 ATP2B2 ATP6V0E2 ATP7B ATP8B3 ATPSCKMT AUTS2 AVPR1A B4GALNT1 BAIAP2L2 BANF2 BASP1 BBOX1 BBS1 BCAR3 BHLHA15 BHMT BHMT2 BICC1 BMAL1 BMP10 BMPER BNIP1 BRCA1 BTC BTD C1RL C4BPA C4BPB C5 C6 C8A C8B C8G C9 CA14 CA2 CA5A CACFD1 CADPS2 CALML4 CAMKK2 CANT1 CAPN5 CASP7 CATSPERQ CBR1 CCDC198 CCDC42 CCL16 CCL24 CCL26 CCL3 CCL4 CCL5 CD180 CD22 CD300LG CD38 CD80 CD84 CD93 CD99L2 CDC14B CDH17 CDH2 CDHR5 CDR2 CELF6 CERS6 CES1 CFHR5 CFI CFP CGRRF1 CHAMP1 CHDH CHEK1 CHIA CHKA CHL1 CHPF2 CHRD CHST13 CHST15 CIAPIN1 CIDEB CISH CITED4 CLDN14 CLDN15 CLDN2 CLEC12A CLEC14A CLEC1A CLEC1B CLEC4F CLEC4G CLEC6A CLMN CLPP CLTRN CMKLR1 CMPK2 CMTM8 CMYA5 COA1 COL10A1 COL6A5 COLEC10 COLEC11 COLGALT2 COMT COPZ2 COQ8A CP CPB2 CPED1 CPN1 CPN2 CPQ CPS1 CPT1B CR2 CREB3L3 CREM CRIM1 CRIP3 CRP CRYBG2 CRYM CTSO CTSW CUTC CXCL10 CXCL9 CYB5R5 CYP11A1 CYP1A2 CYP2C19 CYP2E1 CYP39A1 CYP3A5 CYP4A11 CYP4A22 CYP4F2 CYP7A1 CYP7B1 CYP8B1 CYRIB DAB1 DAO DAPK2 DCDC2 DCLRE1A DDA1 DDAH1 DDC DDO DDX50 DELE1 DENND2A DEPDC7 DGKD DIPK1A DIRAS3 DLK1 DMAC1 DMAP1 DMD DMGDH DNAAF9 DNAJC12 DNAJC22 DNAL1 DNASE2B DOK1 DOK4 DPH1 DPH6 DPP4 DPY19L1 DPY19L3 DPYS DRC4 DTD2 DTNB DTWD1 DTX3L DUSP10 DUSP19 DYNLT2B ECEL1 ECT2L EDNRA EDNRB EHD3 ELMOD2 ELOVL2 EMID1 EMILIN1 EML1 ENPEP ENPP1 ENPP5 ENTPD8 EPB41L2 EPHA3 EPSTI1 ERGIC1 ERI1 ERI3 ESAM ESPN ESR1 ETNK2 EXOC3L2 EXTL1 EXTL3 F10 F11 F12 F13B F2 F2R F5 F7 F8 FABP1 FADS1 FADS2 FAM149A FAM167B FAM174B FAM221A FARS2 FBXO31 FBXO4 FCER2 FCSK FERMT3 FGA FGB FGD3 FGF1 FGF12 FGF21 FGFR4 FGFRL1 FGG FGL1 FKRP FLT4 FLYWCH2 FMO1 FMO2 FMO3 FMO4 FOLR1 FOLR3 FOXA2 FOXA3 FTCD FTCDNL1 FXYD1 FYB1 FYB2 FZD5 G6PC1 GAA GADD45G GALC GAS2 GASK1B GATA4 GATA6 GC GCAT GCGR GDF2 GGA2 GIMAP4 GIMAP7 GIMAP8 GIN1 GINS1 GJA4 GJB1 GLDC GLP2R GLT1D1 GLTPD2 GLYAT GLYATL3 GM2A GNA14 GNAZ GNPDA1 GOLT1A GP1BA GPBAR1 GPC4 GPLD1 GPM6A GPR37 GPRC5A GPRIN3 GPX7 GRB14 GRHPR GSAP GSDMB GSPT2 GSTA3 GSTT4 GUSB GYPB GYS2 HAAO HABP2 HABP4 HACD1 HAGHL HAL HAMP HAND2 HAO1 HAO2 HAUS4 HAUS7 HBB HCK HCLS1 HEMK1 HEXIM2 HEYL HFE HGD HGF HHEX HHIP HHIPL1 HIPK2 HJV HLCS HNF1A HNF4A HNF4G HOGA1 HPD HPN HPX HRG HSD11B1 HSD17B14 HSD17B6 HYKK ICAM3 IDO2 IDUA IER2 IFI35 IFI44 IFI44L IFITM3 IGFALS IGFBP1 IGSF11 IGSF5 IHH IKBKB IL10RA IL1B IL31RA IL7 ILDR2 INHBA INHBC INHBE INMT IRF5 IRF8 ISCA2 ITGA4 ITGA7 ITGAL ITGAM ITGB2 ITGB3 ITIH1 ITIH2 ITIH3 ITIH4 ITPK1 ITSN1 IYD JAKMIP2 JAM2 JCAD KANK2 KATNAL1 KBTBD6 KCNH3 KCNJ4 KCNMB4 KCNN2 KCTD10 KCTD21 KEL KIAA2012 KIF12 KLB KLF15 KLHL22 KLHL36 KLHL5 KLKB1 KLRD1 KLRF2 KMO KNG1 KRT18 KRT8 LCN2 LCP2 LDAH LDB3 LDHD LEAP2 LECT2 LEPR LGALS2 LGI4 LHPP LIMCH1 LIMS2 LINS1 LIPC LIPT1 LMAN2L LMF1 LNP1 LOXL4 LRG1 LRIG1 LRRC19 LRRC2 LRRC20 LRRC25 LRRC3 LRRC8B LURAP1L LY6E LY9 LYN LYPLAL1 MAB21L3 MAF MAGI3 MAP2 MAP2K6 MAP3K13 MARCHF2 MARCO MASP1 MAST3 MAT1A MBL2 MBNL3 MBOAT2 MCOLN2 MCUB MED11 MED9 MEP1B MERTK MFNG MFSD2A MGAM MGLL MGMT MIIP MIOX MKRN2OS MLST8 MLXIPL MMP19 MOCOS MOGAT1 MOSMO MOSPD1 MOSPD3 MPDZ MPND MPV17L MRAP MRAS MRPL4 MSR1 MST1 MT1A MTG2 MTMR9 MTTP MX2 MYCL NAA38 NAAA NAALAD2 NAALADL2 NAGLU NAGS NAIP NCKAP1L NCS1 NDUFAF1 NEDD9 NETO2 NF2 NGFR NIF3L1 NLN NMI NMNAT2 NOSTRIN NOTUM NPL NPR3 NR0B2 NR1H3 NR1H4 NR1I2 NR1I3 NR5A2 NRCAM NREP NRG2 NTN5 NUDT14 NUGGC ODAD2 OIT3 ONECUT1 ONECUT2 ORM1 OSCP1 OTC P2RY14 PAH PALM3 PALS2 PAPSS1 PARP2 PARP8 PARP9 PBLD PC PCDH18 PCK1 PCTP PDE3B PEG10 PEMT PFKFB1 PGGHG PGLYRP2 PHTF1 PIGF PIGH PIGR PIGZ PIK3AP1 PIK3C2G PIK3IP1 PIP4P2 PIPOX PITPNC1 PKLR PLA1A PLA2G12B PLA2G7 PLCD4 PLCL2 PLEK PLEKHG6 PLEKHO2 PLG PLLP PLPP6 PLS1 PLXNA4 PLXND1 PM20D1 PM20D2 PNKD POC1B POGLUT2 POLG2 POLR3GL POMT2 PON1 POP4 POPDC3 PPARGC1A PPDPFL PPP1R3B PPP1R3C PPP2R2B PRAP1 PRDM15 PREX1 PRG4 PRKACB PROC PRODH PRODH2 PROSER2 PROX1 PROZ PRXL2C PSEN2 PTAFR PTGER3 PTPN18 PXN PYROXD2 QPRT RAB11B RAB17 RAB20 RAB30 RAB3IP RAB40B RAC2 RAD21L1 RAD51D RAMP1 RARA RARB RASA3 RASEF RASGRP3 RASL10B RASSF1 RASSF4 RASSF8 RBM43 RBP5 RBPMS RDH16 RELN REPIN1 RFLNA RGN RGS14 RGS16 RGSL1 RHOJ RHPN2 RIBC1 RILP RILPL2 RIMS1 RIOX2 RMDN2 RNASE10 RNASE12 RNASEK RNF113A RNF125 RNF141 RNF144A RNF150 RORC ROS1 RRM2B RTL5 RTP4 RXRG S1PR3 SAA2 SAA4 SALL1 SAMD4A SARDH SAT2 SCARF1 SDC3 SDS SEC14L2 SEC14L3 SEC14L4 SEC14L6 SEC16B SEC22C SELL SELP SELPLG SEMA4F SEMA4G SERPINA1 SERPINA10 SERPINA11 SERPINA5 SERPINA6 SERPINA7 SERPIND1 SERPINE1 SERPINI2 SGK2 SGMS2 SGPP1 SH3BP5 SHBG SHE SHF SHROOM1 SIGLEC1 SIGLEC5 SLC11A1 SLC13A2 SLC13A3 SLC13A5 SLC15A3 SLC16A10 SLC16A11 SLC16A12 SLC16A13 SLC16A6 SLC16A7 SLC17A1 SLC17A2 SLC17A3 SLC17A4 SLC17A9 SLC19A3 SLC1A1 SLC1A2 SLC20A2 SLC22A1 SLC22A15 SLC22A23 SLC22A7 SLC22A9 SLC25A22 SLC25A30 SLC25A47 SLC25A48 SLC26A1 SLC26A8 SLC27A5 SLC27A6 SLC29A3 SLC2A10 SLC2A2 SLC2A9 SLC38A3 SLC38A4 SLC38A7 SLC39A14 SLC39A5 SLC41A2 SLC43A1 SLC43A2 SLC4A1 SLC51B SLC66A1 SLC6A11 SLC7A9 SLCO1A2 SLCO1B3 SLCO2B1 SLCO4C1 SLFN11 SLX9 SMAD1 SMAD3 SMARCA1 SMIM1 SMIM10 SMOC1 SMOC2 SMPD3 SNTB1 SNX10 SNX25 SOAT2 SOCS2 SOD3 SOHLH2 SORL1 SOX5 SPATA24 SPG21 SPON2 SPP2 SPRY2 SPRY3 SPRY4 SPSB1 SSPN ST3GAL2 ST3GAL3 ST3GAL5 ST3GAL6 ST6GAL1 STAB1 STAB2 STAP1 STAT5B STBD1 STEAP4 STRADB STRIP2 STS STYXL1 SULT1C3 SULT1E1 SULT2A1 SUN3 SUSD2 SVIP SYBU SYCE1 TANGO2 TAT TBATA TBC1D8B TBCEL TBX3 TCAF1 TCAIM TCP11L1 TDO2 TDRD10 TESC TEX12 TF TFR2 THAP9 THEMIS2 THNSL2 THRSP TIE1 TIMD4 TM4SF20 TM4SF4 TM4SF5 TM6SF1 TM6SF2 TMC7 TMEM140 TMEM150B TMEM150C TMEM169 TMEM17 TMEM176A TMEM176B TMEM186 TMEM187 TMEM200B TMEM25 TMEM37 TMEM41A TMEM47 TMEM64 TMEM68 TMEM82 TMEM86B TMEM98 TMPRSS2 TMPRSS6 TMT1B TMTC2 TOMM40L TP53RK TPCN1 TPD52L1 TPH1 TPST2 TRANK1 TRAPPC6B TREH TRIB2 TRIB3 TRIM32 TRIM38 TRIM6 TRIQK TRPM2 TSPAN33 TSPAN9 TSPYL2 TSR3 TTC23 TTYH2 TUBA8 TUBB4A TUBGCP2 TUSC3 TYK2 TYROBP UCP2 UGT3A2 UNC5CL UPB1 UPP2 UROC1 VEPH1 VIPR1 VSIG4 VSTM5 VTN VWCE WASF3 WBP2 WDR5B WDR91 WFDC2 WFDC3 XPNPEP2 XRCC4 YBEY YIPF1 YTHDC2 ZBP1 ZC3H12D ZDHHC19 ZDHHC24 ZHX3 ZKSCAN7 ZNF18 ZNF275 ZNF383 ZNF385B ZNF550 ZNF608 ZNF768 ZNF771 ZNF830 ZNRF3

Column: Table_2.XLSX-Table_S7-Unnamed_2
Caption: MAD value of top300, and functional enrichment analysis was performed: RL (3,700 rumen-specific genes, **Supplementary Table S5**)  Click here for additional data file
Genes (1643): A1BG A1CF A4GALT AADAC AADAT AARS2 ABCA3 ABCB11 ABCB4 ABCC2 ABCC6 ABCD4 ABCG2 ABCG5 ABCG8 ABHD1 ABHD12 ABHD12B ABHD14A ABHD17C ABRAXAS2 ABTB2 ACAD10 ACE2 ACKR5 ACMSD ACOT12 ACOT2 ACP2 ACP6 ACSF3 ACSM2B ACSM3 ACTL6A ACVR1B ACY1 ADAMTS5 ADAMTSL2 ADAP2 ADCK2 ADCY7 ADGRG6 ADGRL4 ADH1C ADH4 ADH6 ADPGK ADRA1A ADSS2 ADTRP AFDN AFG1L AFM AFMID AGMAT AGMO AGT AGXT AGXT2 AHSG AJUBA AK8 AKAP7 AKR1B10 AKR1C3 AKR1D1 ALB ALDH16A1 ALDH1L1 ALDH1L2 ALDH8A1 ALDOB ALG12 ALG2 ALG3 ALG5 ALG6 ALG9 ALOX15B AMBP AMDHD1 AMDHD2 AMER1 AMPD2 ANGEL1 ANGPTL3 ANGPTL6 ANKRD50 ANKS4B ANKZF1 ANO1 ANXA9 AOAH AP1S1 AP1S3 AP3M1 APAF1 APBA3 APCS APELA APLNR APOA1 APOA2 APOA4 APOA5 APOB APOC2 APOC3 APOC4 APOF APOH APOM AQP11 AQP8 AQP9 AR ARAP2 AREL1 ARF5 ARFIP2 ARG1 ARHGAP42 ARHGEF1 ARHGEF19 ARHGEF26 ARHGEF38 ARHGEF5 ARL4D ARRB2 ARSA ASAP2 ASB13 ASCL1 ASGR1 ASGR2 ASH2L ASL ASPG ATG13 ATG2A ATP11A ATP11C ATP13A1 ATP2A3 ATP6V0E2 ATP7B ATP8B1 ATP8B3 ATP9B ATXN7 ATXN7L3 AURKC AVPR1A AZGP1 B4GALNT1 B4GAT1 BACE2 BAIAP2 BAIAP2L1 BAIAP2L2 BANF2 BASP1 BAZ2A BBOX1 BBS1 BBS7 BCAR3 BCAS3 BCO2 BET1 BHLHA15 BHMT BHMT2 BMP1 BMP10 BMPER BOK BRI3BP BTBD9 BTD BUB3 BUD13 C1QTNF12 C1RL C2 C4A C4BPA C4BPB C5 C6 C8A C8B C8G C9 CA13 CA5A CABYR CADPS2 CAMKK2 CAMSAP3 CANT1 CAPN5 CARD10 CARHSP1 CBS CBY1 CC2D1A CCDC134 CCDC149 CCDC198 CCDC42 CCDC51 CCDC85C CCL16 CCL24 CCL3 CCL4 CCL5 CCND1 CD180 CD22 CD320 CD38 CD80 CDA CDC14B CDC42BPB CDC42EP4 CDC50B CDCA2 CDH1 CDH17 CDH2 CDHR5 CDK10 CDPF1 CDR2 CELF6 CENPQ CENPX CEP43 CERK CERS6 CES1 CES3 CFAP126 CFHR5 CFI CFP CGN CGNL1 CHDH CHEK1 CHIA CHKA CHL1 CHN2 CHP2 CHPF2 CHRD CHST13 CIDEB CITED4 CLCN3 CLDN1 CLDN14 CLDN15 CLDN2 CLDN4 CLDN7 CLEC1B CLEC4F CLEC4G CLEC6A CLMN CLTRN CMKLR1 CMKLR2 CMPK2 CMTM4 CMTM8 CNDP2 CNOT11 CNOT12 CNPY3 COA7 COASY COBLL1 COL10A1 COL27A1 COL4A5 COL6A5 COLEC10 COLEC11 COLGALT1 COMTD1 COX15 CP CPB2 CPN1 CPN2 CPQ CPS1 CPSF1 CPSF7 CPTP CR2 CRB3 CREB3L3 CRELD2 CRIP3 CRP CRYBG2 CRYM CSAD CSK CSRP2 CTDSPL CTH CTNNBIP1 CTNS CTPS1 CTSO CXADR CXCL10 CXCL9 CYB561A3 CYB561D2 CYB5R5 CYP11A1 CYP1A2 CYP26A1 CYP2B6 CYP2C18 CYP2C19 CYP2E1 CYP2U1 CYP39A1 CYP3A4 CYP3A5 CYP4A11 CYP4A22 CYP4F2 CYP4V2 CYP7A1 CYP7B1 CYP8B1 CYRIA CYTH2 DAB1 DALRD3 DAO DAP3 DARS2 DCDC2 DCP1A DCUN1D4 DDAH1 DDC DDX10 DDX41 DDX51 DECR2 DENND11 DENND1C DENND2D DEPDC7 DERL3 DGAT1 DGKQ DGKZ DHDDS DHODH DHRS1 DHRS12 DHRSX DHX58 DIRAS3 DIS3 DLG3 DMGDH DNAJB11 DNAJB14 DNAJC1 DNAJC22 DNAJC25 DNAL1 DNASE1L3 DNASE2B DNMBP DOK1 DOK4 DOLPP1 DONSON DPAGT1 DPH6 DPP4 DPP7 DPY19L3 DPYS DRC4 DSC2 DSG2 DSP DTD2 DTNB DTWD1 DYNLT2B DYRK3 EBPL ECE2 ECEL1 ECT2L EDEM1 EDNRA EEF2KMT EEIG1 EFCAB10 EFNA4 EHD3 EHMT2 EIF1AD EIF5B ELF3 ELL ELMO3 ELOVL2 EMC1 EME1 EMID1 EML6 EMSY ENC1 ENPEP ENPP3 ENPP5 ENTPD5 ENTPD7 ENTPD8 EP400 EPB41L4B EPB41L5 EPCAM EPHA1 EPHA2 EPHB4 EPHX2 EPPK1 EPS8L2 ERBB3 ERC1 ERCC2 ERCC6 ERF ERGIC1 ERI1 ERN1 ERO1A ERO1B ESAM ESPN ESRP2 ETNK2 EVA1B EXOC3L2 EXT2 EXTL1 EXTL3 F10 F11 F12 F13B F2 F2R F2RL2 F5 F7 FAAH FABP1 FADS1 FADS6 FAH FAM111B FAM120C FAM13B FAM149A FAM167B FAM171A1 FAM20A FAM221A FAM234A FAM234B FAM3A FAM76B FAM89A FANCF FARP2 FARS2 FASTKD3 FBXO4 FBXO44 FBXO8 FCER2 FCGR2B FCSK FDXR FERMT3 FETUB FGA FGB FGD3 FGD6 FGF12 FGF21 FGFR2 FGFR3 FGG FHIT FHL2 FICD FKBP11 FKBP2 FKRP FLT4 FLYWCH2 FMO1 FMO2 FMO3 FMO4 FMO5 FN3KRP FNIP2 FOLR1 FOLR3 FOXA2 FOXA3 FPGS FPGT FRS2 FTCD FTCDNL1 FUT4 FYB1 FYB2 FYRD1 FZD5 G6PC1 G6PC3 GALC GALE GALK2 GALT GAREM1 GARIN1A GAS2 GAS2L1 GATA4 GATA6 GATM GBA3 GC GCC2 GCGR GCH1 GCHFR GCLC GDF2 GFOD2 GGA3 GGACT GGCX GGH GGT1 GGT5 GIMAP4 GIMAP7 GIN1 GINS1 GJB1 GK GK5 GLB1L GLDC GLMP GLP2R GLS2 GLT1D1 GLTPD2 GLYAT GLYATL3 GMPPB GMPR2 GNA14 GNAZ GNPDA1 GOLT1A GP1BA GPALPP1 GPATCH2 GPATCH4 GPBAR1 GPC3 GPC4 GPHN GPLD1 GPNMB GPR108 GPR137B GPR143 GPR37 GPR39 GPRC5A GPRIN3 GRAMD1C GRAMD4 GRB14 GRB7 GRINA GRK4 GRTP1 GSAP GSDMB GSPT2 GSS GSTA2 GSTA3 GSTT2 GSTT4 GTF2H2 GTF2H3 GTF3C1 GTF3C5 GTPBP1 GYPB GYS2 H3C13 H3C14 HAAO HAL HAMP HAND2 HAO1 HAO2 HAPLN3 HAUS1 HAUS4 HBB HCK HDAC10 HDAC5 HDDC3 HEATR1 HEBP2 HELB HERC5 HEXD HEXIM2 HFE HGD HGF HGFAC HGH1 HHEX HHIP HHIPL1 HIP1R HMCES HMGCS2 HNF1A HNF4A HNF4G HOGA1 HOOK1 HP HPD HPN HPX HRG HS1BP3 HS2ST1 HSD11B1 HSD17B13 HSD17B14 HSD17B2 HSD17B6 HSDL1 HTRA2 HTT HYKK ICAM3 ID1 IDNK IDO2 IDUA IFI30 IFI44 IFI44L IFIH1 IFITM3 IFNAR1 IFNAR2 IGFALS IGFBP1 IGFBP2 IGSF11 IGSF5 IHH IKBKB IL17RA IL17RC IL18 IL1B IL1R1 IL1R2 IL1RAP IL1RN IL20RA IL23A IL31RA IL7 ILDR2 IMPA2 INHBA INHBC INHBE INMT INPP1 INPP5A INPP5B INTS2 INTS5 IPO9 IRAK3 IRF5 IRF6 IRF7 IRF8 ISG20L2 ITGA4 ITGA9 ITGAL ITGAM ITGB3 ITIH1 ITIH2 ITIH3 ITIH4 ITPK1 ITPRIP IYD JAKMIP2 JCAD JPT2 KALRN KBTBD6 KCNH3 KCNJ4 KCNK5 KCNMB4 KCNN2 KCTD14 KCTD21 KEL KHK KIAA0753 KIAA2012 KIF12 KIF20B KIF23 KIFC3 KLB KLF3 KLHL13 KLHL36 KLKB1 KLRD1 KMO KNG1 KRT18 KRT8 KYAT1 KYNU L3MBTL3 LAMB3 LARS2 LBP LCN2 LCP2 LDAH LDHD LDLR LDLRAD3 LDLRAP1 LECT2 LEPR LGALS2 LGI4 LHPP LINS1 LIPC LIPH LIPT1 LLGL2 LMF1 LMF2 LMNB2 LMTK2 LNP1 LOXL4 LPIN2 LRAT LRATD1 LRATD2 LRCH1 LRG1 LRPAP1 LRRC19 LRRC25 LRRC3 LRRC8A LRRC8B LRWD1 LSR LSS LTBR LURAP1L LY9 LYN MAB21L3 MAGEH1 MAGI3 MAIP1 MAL2 MAMDC2 MANBAL MAP2 MAP3K11 MAP3K13 MAP3K15 MAP3K8 MAP7 MAPDA MARCO MASP2 MAST3 MAT1A MB21D2 MBL2 MBNL3 MBOAT2 MCEE MCOLN2 MCUB MCUR1 MDN1 MED14 MED18 MEP1B MERTK METTL14 METTL27 MFSD12 MFSD2A MFSD8 MGAM MGMT MIEF1 MINDY4 MINK1 MINPP1 MIOX MIX23 MKRN2OS MLLT1 MLXIPL MMP19 MNMIP1 MOB3C MOGAT1 MOGS MON1B MOSPD3 MOV10 MOXD1 MPHOSPH6 MPND MPPE1 MPV17L MPZL2 MPZL3 MRAP MRAS MRI1 MROH1 MSR1 MST1 MT1A MT1E MTFMT MTG2 MTMR7 MTMR9 MTTP MVK MX2 MYCL MYO5B MYO6 MYO9A NAAA NAALAD2 NAALADL2 NABP1 NADSYN1 NAGK NAGS NAIP NAPRT NAT1 NCK2 NCS1 NDST1 NEBL NECAB2 NEDD9 NETO2 NFXL1 NFYA NGEF NGFR NHERF1 NHLRC3 NHSL1 NINJ1 NIPAL2 NIPSNAP1 NIPSNAP3A NKAPD1 NLN NMNAT2 NOC2L NOPCHAP1 NOTUM NPC1 NPHP3 NPL NPR3 NR0B2 NR1H4 NR1I2 NR1I3 NR5A2 NRBF2 NRBP2 NRCAM NRG2 NSDHL NT5DC1 NT5E NTAQ1 NTN5 NUDT1 NUDT14 NUDT16L1 NUDT5 NUF2 NUGGC NUMB NUP160 NUP214 NUS1 NXF1 OCEL1 OCLN ODAD2 OGFR OIT3 ONECUT1 ONECUT2 OPLAH ORC5 ORM1 OSBPL5 OSCP1 OSGIN1 OTC P2RY14 PAFAH2 PAH PALM3 PAN2 PAPSS2 PAQR3 PAQR5 PARD6B PARP10 PARP12 PARP2 PARP4 PARP8 PBLD PCDH1 PCDH19 PCGF3 PCK1 PCSK5 PCTP PDCD11 PDIA5 PDXP PEG10 PEMT PERP PEX10 PEX14 PEX7 PFAS PGAP1 PGAP3 PGGHG PGLS PGLYRP2 PGM3 PGS1 PHAF1 PHF8 PHGDH PHLDA1 PHTF1 PI4KA PIBF1 PIGA PIGB PIGG PIGL PIGM PIGN PIGR PIGT PIGZ PIK3AP1 PIK3C2G PIM1 PINX1 PIPOX PKD1L3 PKLR PKP2 PLA2G12B PLA2G4A PLBD2 PLCB1 PLCG2 PLEK PLEKHA8 PLEKHG6 PLG PLLP PLPP2 PLPP5 PLPP6 PLS1 PLVAP PLXNA4 PLXNB2 PLXND1 PM20D1 PMM2 PNKD PNPLA6 POFUT1 POGLUT2 POLH POLK POLR3A POLR3B POMT2 PON1 PPCDC PPIL4 PPM1H PPP1R21 PPP2R2B PPP4R1 PPRC1 PRAP1 PRDM15 PREX1 PRG4 PRKAR2B PRKCD PRKCZ PRKD2 PRLR PROC PRODH PRODH2 PROSER2 PROX1 PROZ PRRG3 PRRG4 PRSS53 PSAT1 PSEN2 PSME3 PTGER3 PTK2B PTMA PTPN18 PTPRF PTPRK PTPRZ1 PUS1 PUS3 PUS7L PXK PYCARD PYROXD2 QPRT QTRT2 RAB11FIP4 RAB17 RAB20 RAB2B RAB30 RAB32 RAB3IP RAB40B RAB40C RAB43 RAB8A RABL2B RAD21L1 RAD51D RADX RALGPS2 RAMP3 RAP1GDS1 RAPGEF5 RARA RARB RASEF RASL10B RASSF4 RASSF5 RASSF6 RASSF7 RBKS RBM15B RBM19 RBM43 RBM47 RBM4B RBP5 RBPMS RCBTB1 RCC2 RCL1 RDH10 RDH16 REEP4 REL RELN RENBP RETSAT REXO1 RFFL RFLNA RFWD3 RGN RGS16 RGSL1 RHBG RHNO1 RHOT2 RHPN2 RIBC1 RIC8B RIMS1 RITA1 RMDN2 RMDN3 RNASE12 RNF144A RNF152 RNF169 RNF216 RNF44 RNPEP ROBO1 ROBO2 RORC ROS1 RPE RPRD2 RPS6KA6 RRP8 RSPRY1 RTL5 RTP4 RUSF1 S100A12 S1PR3 S1PR5 SAA2 SAA4 SACK1H SALL1 SAMD9 SARDH SARS2 SASH1 SASS6 SAYSD1 SBNO2 SCAF8 SCAMP4 SCAP SCARB1 SCLY SDC1 SDC3 SDCBP2 SDF2L1 SDR42E1 SDS SEC14L2 SEC14L3 SEC14L4 SEC14L6 SEC16A SEC16B SECISBP2 SELL SELP SELPLG SEMA4B SEMA4F SEMA4G SENP7 SEPTIN4 SERPINA1 SERPINA10 SERPINA11 SERPINA5 SERPINA6 SERPINA7 SERPINB8 SERPINC1 SERPIND1 SERPINF2 SERPINI2 SERTAD2 SFRP1 SFRP2 SFXN1 SFXN2 SGK2 SGMS2 SGPP1 SGSH SH3BGRL2 SHB SHBG SHE SHF SHFL SHLD2 SHMT1 SHPK SHROOM1 SHTN1 SIGIRR SIGLEC1 SIGLEC5 SIGMAR1 SIL1 SLC10A5 SLC10A7 SLC11A1 SLC12A6 SLC12A7 SLC13A2 SLC13A3 SLC13A5 SLC15A3 SLC16A10 SLC16A11 SLC16A12 SLC16A13 SLC17A1 SLC17A2 SLC17A3 SLC17A4 SLC17A9 SLC19A2 SLC19A3 SLC1A1 SLC1A2 SLC22A1 SLC22A15 SLC22A23 SLC22A5 SLC22A7 SLC22A9 SLC23A1 SLC25A10 SLC25A13 SLC25A15 SLC25A22 SLC25A44 SLC25A47 SLC25A48 SLC25A5 SLC26A1 SLC26A11 SLC26A8 SLC27A2 SLC27A4 SLC27A5 SLC27A6 SLC29A3 SLC2A1 SLC2A10 SLC2A2 SLC2A9 SLC30A10 SLC35A2 SLC35A3 SLC35D2 SLC35E2B SLC35E3 SLC37A3 SLC38A3 SLC38A4 SLC38A7 SLC39A11 SLC39A5 SLC39A8 SLC41A2 SLC49A3 SLC4A1 SLC4A2 SLC50A1 SLC51B SLC52A2 SLC5A1 SLC66A1 SLC66A2 SLC67A1 SLC6A11 SLC7A9 SLC9A8 SLC9A9 SLCO1A2 SLCO1B3 SLCO4A1 SLCO4C1 SLFN11 SMAD3 SMIM1 SMIM10 SMPD3 SMPDL3B SMURF1 SMYD5 SNIP1 SNRNP35 SNX10 SNX30 SNX7 SNX8 SOAT2 SOD3 SOHLH2 SORBS2 SORD SORL1 SOWAHB SOX5 SPA17 SPATA13 SPATS2 SPHK2 SPNS2 SPON2 SPRED1 SPRY3 SPRY4 SPSB1 SPTLC3 SPTSSB SQLE SRD5A1 SRD5A3 SREBF2 SRI SSH3 ST3GAL1 ST3GAL4 ST6GAL1 ST6GALNAC6 STAB2 STAP1 STAP2 STARD10 STARD5 STEAP4 STK11IP STRN STS SUGCT SULT1B1 SULT1C3 SULT1C4 SULT1E1 SULT2A1 SUN3 SUSD2 SUSD6 SYBU SYCE1 SYDE2 SYVN1 TAF6 TANGO2 TAP2 TAT TBATA TBC1D10A TBC1D14 TBC1D30 TBC1D8B TBC1D9 TBCCD1 TBCEL TBL2 TBX3 TCAIM TCF7L2 TCIRG1 TCOF1 TDG TDO2 TDRD10 TDRP TENM4 TESC TEX12 TF TFE3 TFG TFIP11 TFR2 TGDS TGM5 THAP1 THEMIS2 THNSL1 TIMD4 TIPE1 TJP2 TJP3 TK2 TKFC TM4SF20 TM4SF4 TM4SF5 TM6SF2 TM7SF2 TMC6 TMC7 TMEM127 TMEM129 TMEM150B TMEM150C TMEM169 TMEM17 TMEM171 TMEM175 TMEM176A TMEM184A TMEM186 TMEM187 TMEM209 TMEM220 TMEM222 TMEM243 TMEM25 TMEM265 TMEM268 TMEM37 TMEM39A TMEM45B TMEM63A TMEM68 TMEM82 TMEM86A TMEM86B TMEM97 TMEM98 TMLHE TMPRSS2 TMPRSS6 TMTC2 TNFRSF21 TOM1L1 TOR1A TP53BP2 TP53I13 TP53RK TPCN1 TPD52L1 TPH1 TRAF3IP2 TRAF4 TRAM2 TRANK1 TRAPPC6A TRAPPC9 TREH TRIB2 TRIB3 TRIM11 TRIM21 TRIM25 TRIM32 TRIM35 TRIM4 TRIM47 TRIM5 TRIM6 TRIM65 TRIP4 TRIQK TRPM2 TSEN34 TSKU TSPAN33 TSPAN9 TSPYL2 TSTD3P TTC32 TTC38 TTC39B TTC7A TTPA TTPAL TTR TTYH2 TTYH3 TUBA1C TUBB4A TUBGCP5 TXLNG TXNDC11 TXNDC17 TYK2 TYW3 UBE2J1 UBE2J2 UBXN2B UBXN8 UEVLD UGT1A1 UGT1A6 UGT2A1 UGT2B10 UGT3A2 UHRF1 UNC119B UNC13B UNC5CL UPB1 UPP2 URAD URB2 UROC1 USP11 USP18 USP20 VANGL1 VAV2 VEPH1 VHL VIPR1 VPS33A VPS53 VSIG4 VSTM5 VTI1A VTN VWA5A VWCE WDR53 WDR6 WDR81 WEE1 WFDC2 WFDC3 WRN WWC1 WWC2 XPNPEP2 XPO5 XRCC1 XXYLT1 XYLB YARS2 YIPF1 YOD1 YRDC ZBP1 ZBTB38 ZBTB9 ZC3H12D ZC3H7B ZCCHC14 ZDHHC15 ZDHHC19 ZDHHC24 ZGPAT ZMYM6 ZNF197 ZNF274 ZNF275 ZNF283 ZNF304 ZNF311 ZNF383 ZNF419 ZNF473 ZNF512B ZNF576 ZNF608 ZNF613 ZNF667 ZNF814 ZNF862 ZNRF3 ZSWIM7 ZWINT
